Source: Rummagene, which extracts columns of genes from supplementary tables. Genes are given as human symbols even where the study used another organism, and not in the table's order.

Genes (165): ABCG1, ACMSD, ADGRA2, ADGRL1, ADIRF, ADORA1, ANKRD11, ANXA1, ANXA2, APLNR, APOA1, APOBR, ARHGAP23, AVP, BCAR1, BHMT2, BRD1, BRD3, BRSK2, CACNG4, CACNG8, CASTOR2, CBLN1, CBX1, CCDC167, CCDC88B, CCR5, CD1E, CD44, CDADC1, CERCAM, CHI3L1, CHST13, CLPTM1, CNOT12, CNTFR, COL16A1, COL6A2, CORO6, CYBRD1, DAZAP1, DDX47, EBF3, ELFN2, EPHB6, ESPNL, ESX1, FAM222A, FBRS, FEZF1, FN1, FOXJ2, FRMD6, FSTL3, GAS2, GH1, GPNMB, GPR62, HAP1, HBEGF, HCFC1, HIRIP3, HIVEP3, HLA-DQB1, HMCN1, HOOK1, HSPG2, IGFN1, IL17REL, IQGAP2, IRF2BP1, IRGQ, JPH1, KCNQ2, KDR, KIF21B, KMT2B, KMT2D, LHX1, LIMS2, LMTK1, LZTS1, MAP7D1, MC5R, MECP2, MNT, MRAP2, MT-CO2, MUC20, MYH14, MYH7, MYO18A, MYRF, NACAD, NCOR2, NECTIN1, NEFH, NEFM, NFIX, NLGN3, NOM1, OCA2, ONECUT1, OR11G2, OR1J4, OR6B2, PDYN, PGBD2, PHLDB1, PIM3, PMCH, PRAG1, PRKAR1B, PRR12, PTH1R, RAI1, RARRES2, RASD2, RASGRP1, RASGRP3, RNF44, RPRD2, RPS16, RTL4, SBNO2, SCAF1, SCG2, SCRN3, SHISA7, SIRPB1, SLC17A2, SLC35D3, SLC9C2, SNTG2, SOX10, SPRYD3, SULT6B1, SYTL3, TAC4, TBC1D10B, TCF3, TGFB2, TMC6, TMEM151A, TMT1B, TNFRSF25, TNFRSF6B, TNFSF18, TNK1, TNS2, TRAT1, TRH, TRHR, TTBK1, TUBB4A, UBD, VCAM1, VIM, WIPF2, ZAR1L, ZCCHC24, ZFHX2, ZMIZ1, ZNF358, ZNF609
Column: pone.0216679.s009.csv--GeneId
Caption: we have identified genes whose expression is altered in this structure according to season (**S2 Table**)  Robust analysis of our transcriptome data revealed 171 differentially regulated genes (>2 fold difference; p<0.05, n = 2 for each season).Of these, 112 gene transcripts are present at a higher level in winter compared to summer, whilst 59 mRNAs are more prevalent in summer compared to winter.(CSV)  Click here for additional data file

Paper: PMC6581255
